Paper: PMC7774954
Source: Rummagene, which extracts columns of genes from supplementary tables. Genes are given as human symbols even where the study used another organism, and not in the table's order.

Column: pone.0244613.s004.xlsx-Data_Points-Unnamed_1
Caption: diagonal. Details about uncertainties and Fisher’s test calculations are provided in Supp. Materials and **S1 File**  All data set with all the BI values together with the transformed dissociation equilibrium constants for each PDZ-PBM interaction.All the plots in the present study are obtained according to the data contained in this file.(XLSX)  Click here for additional data file
Genes (144): AFDN AHNAK AHNAK2 APBA1 APBA2 APBA3 ARHGAP21 ARHGAP23 ARHGEF11 ARHGEF12 CARD11 CARD14 CASK CNKSR1 CNKSR2 CNKSR3 CYTIP DEPTOR DLG1 DLG2 DLG3 DLG4 DLG5 DVL1 DVL2 DVL3 FRMPD1 FRMPD2 FRMPD3 FRMPD4 GIPC1 GIPC2 GIPC3 GOPC GORASP1 GORASP2 GRID2IP GRIP1 GRIP2 HTRA1 HTRA2 HTRA3 HTRA4 IL16 INTU LDB3 LIMK1 LIMK2 LIN7A LIN7B LIN7C LMO7 LNX1 LNX2 LRRC7 MAGI1 MAGI2 MAGI3 MAGIX MAST1 MAST2 MAST3 MAST4 MPDZ MPP1 MPP2 MPP3 MPP4 MPP7 NHERF1 NHERF2 NHERF4 NOS1 PALS1 PARD3 PARD3B PARD6A PARD6B PARD6G PATJ PCLO PDLIM1 PDLIM2 PDLIM3 PDLIM4 PDLIM5 PDLIM7 PDZD11 PDZD2 PDZD4 PDZD7 PDZD8 PDZD9 PDZK1 PDZRN3 PDZRN4 PICK1 PPP1R9A PPP1R9B PREX1 PREX2 PRX PSMD9 PTPN13 PTPN3 PTPN4 RADIL RAPGEF2 RAPGEF6 RGS12 RGS3 RHPN1 RHPN2 RIMS1 RIMS2 SCRIB SDCBP SDCBP2 SHANK1 SHANK2 SHANK3 SHROOM2 SHROOM3 SHROOM4 SIPA1 SIPA1L1 SIPA1L2 SIPA1L3 SNTA1 SNTB1 SNTB2 SNTG1 SNTG2 SNX27 SYNJ2BP SYNPO2L TAMALIN TIAM1 TIAM2 TJP1 TJP2 TJP3 USH1C WHRN
